Paper: PMC4627417
Gene lists read by software from the paper's tables and supplementary files (Rummagene). Names were converted to human gene symbols, whatever the organism studied; row order is not kept.

Column: 13104_2015_Article_1569.nxml--Gene_symbol
Caption: with GST (lane 1), CTD (lane 2), WT RPRD1B (lane 3), MT RPRD1B (lane **4**)  RNA polymerase subunits identified in RPRD1B interactomePOLR2APOLR2BPOLR2CPOLR2DPOLR2EPOLR2I
Genes (6): POLR2A POLR2B POLR2C POLR2D POLR2E POLR2I

Column: 13104_2015_Article_1569.nxml--Gene_name
Caption: with GST (lane 1), CTD (lane 2), WT RPRD1B (lane 3), MT RPRD1B (lane **4**)  RNA polymerase subunits identified in RPRD1B interactomePOLR2APOLR2BPOLR2CPOLR2DPOLR2EPOLR2I
Genes (74): AGO1 AGO2 AGO3 CDKN2AIP CHERP CNOT1 CPSF1 CPSF2 CSTF1 CSTF3 DAP3 DDX17 DDX3X DDX42 DDX5 DPF2 DPYSL2 FAU FMR1 GTF2I H1-1 HMGA1 HMGN2 HNRNPD HNRNPH3 LRRC59 MRPL15 MTREX NHP2 NOLC1 NUP153 NUP214 NUP98 PARP1 PCBP1 PCF11 POLR2A POLR2B POLR2C POLR2D POLR2E POLR2I PRKRA PRPF19 RBM17 RBM42 RECQL5 RPLP2 RPRD1B RPS17 RPS2 RPS7 RUVBL1 RUVBL2 SCAF4 SEC23B SEC24C SEC31A SF3A3 SF3B3 SMARCC1 SNRNP70 SNRPA SNRPD1 SNRPD2 SNRPG SUPT4H1 TFG TNRC6B TNRC6C TOP3B TP53 WDR33 ZNF638
